Paper: PMC6879750
Source: Rummagene, which extracts columns of genes from supplementary tables. Genes are given as human symbols even where the study used another organism, and not in the table's order.

Column: 42003_2019_680_MOESM7_ESM.xlsx-Supplementary_Table_5a-Unnamed_1
Caption: evolution we compared the Wnt/β-catenin signalling targets identified in our study with that of planaria4**5**  Supplementary Data 5
Genes (149): ACSBG2, ADAMTS3, ADAMTS9, ADORA2B, ALDH3A2, ANKFN1, ANLN, ANO3, ANXA7, ARHGEF33, ARL4A, ARRDC3, ATP10B, ATP1A1, ATP2B1, ATP2C1, AXIN2, B3GNT4, CA8, CAMK1, CAMK2D, CASTOR1, CBR3, CENPC, CHI3L1, CHST1, CHST11, CREM, CTNNB1, CYP21A2, DDC, DLC1, DLX1, DNAH8, DNASE1, DOCK10, DYNLT2B, EMP1, ENTPD3, ERG, EZR, FBLN1, FBXO2, FCHSD2, FGFRL1, FIG4, FLNB, FREM2, FUT8, FUT9, FZD8, GAD2, GAL3ST3, GDE1, GIN1, GLIPR2, GLUL, GRB14, GRM2, HARS1, HECTD1, HMCN1, HPGDS, INCENP, INSR, IQCK, KDR, LAMB1, LEF1, LRRK2, LTBP3, MAPK6, MARCHF4, MARCHF7, MGAT4C, MLPH, MRPS7, MTARC2, MTUS2, MUC6, MUSK, MYH3, MYO18A, NANOS1, NGB, NOG, NOS1, NPR2, NRARP, NRCAM, NRXN3, OSBPL8, OTP, OVOL2, PDE2A, PDZRN3, PLCD4, PLEKHG5, PPP1R12B, PPP1R2, PRKAR2B, PTEN, PTPRN2, RALGPS2, RASGRP3, RBPMS2, RDH12, RERGL, RGMB, RNF130, SAMD3, SCRIB, SH3RF1, SLC12A1, SLC22A13, SLC26A11, SLC26A5, SLC35B4, SLC50A1, SLC7A2, SLC7A9, SMTN, SOD1, SRCIN1, STEAP2, STK17B, SVIL, SYDE2, SYTL5, TAGAP, TALDO1, TBXT, TDO2, THBS1, TIMP1, TMEM175, TMPRSS6, TNS4, TRPM7, TSTD1, UBN1, UNC119, WDR1, WLS, WNT1, WNT3, WNT9B, ZSWIM3, ZSWIM5

Column: 42003_2019_680_MOESM7_ESM.xlsx-Supplementary_Table_5a-Unnamed_4
Caption: evolution we compared the Wnt/β-catenin signalling targets identified in our study with that of planaria4**5**  Supplementary Data 5
Genes (96): A2ML1, ABCC2, ABCC3, ABCC4, ABCG2, ACSL6, ALDH2, ASTL, AXIN2, CA7, CACNA1B, CAV3, CHDH, CHRNA3, CLN8, CPS1, CSRP3, CTNNB1, CTSV, CYP20A1, CYP2E1, CYP2J2, DCLK3, DDO, DHCR24, DST, EFCAB9, ETNPPL, FCGBP, FLOT1, FOXD3, FTH1, FZD10, GAD1, GLA, GLIPR1, GM2A, GSTZ1, HES1, HGD, HOXC6, HOXD10, HTR4, INHBE, IQSEC1, KCND1, KCNMA1, KLK13, LACTB, LHX9, LIPA, LOXL3, MCEE, ME3, MEIS1, MFN2, MPEG1, NPC2, PAH, PHYHD1, PLEKHG5, PLSCR3, PRMT6, PRSS12, PSAT1, PTK7, RAC1, REG4, SEC14L3, SLC10A2, SLC11A2, SLC16A4, SLC24A5, SLC47A1, SLC47A2, SLC52A3, SP5, STK36, SULT1C4, TCAF2, THNSL2, TMED2, TMEM144, TMEM41A, TNNI1, TNS1, TNS4, TPPP3, TRAF6, TRMT6, TSHZ3, USP1, WDR36, WLS, WNT11, WNT4

Column: 42003_2019_680_MOESM7_ESM.xlsx-Supplementary_Table_5a-Unnamed_7
Caption: evolution we compared the Wnt/β-catenin signalling targets identified in our study with that of planaria4**5**  Supplementary Data 5
Genes (73): ADAM33, AGR2, ALDH1A2, APOBEC2, ARHGAP39, BHLHE22, BMP2, CER1, CHRD, CHRNA4, CNRIP1, CPE, DENND2C, DKK1, DMBX1, DUXA, EFNB2, EGR1, FAM110C, FAM89A, FGF20, FOXB1, FOXD3, FRZB, FZD8, GATA4, GATA5, GSC, HES7, HHEX, HLX, HS6ST1, IRX1, KAZALD1, LEF1, LHX1, LMO3, LMO4, LPAR6, LRIG3, LZTS1, MYF5, NAT8, NCK2, NKX6-2, NODAL, NOG, OLIG3, OTX2, PCDH9, PDGFRA, PKDCC, PLEKHG5, PRRT1, PRSS22, RAB20, RGS1, SEBOX, SKOR1, SLC2A1, SLC34A2, SNCG, SPNS2, SPTSSB, SRRD, TBXT, TMCC1, TMEM150B, TRABD2A, ZIC1, ZIC2, ZIC3, ZIC4

Column: 42003_2019_680_MOESM7_ESM.xlsx-Supplementary_Table_5b-Unnamed_1
Caption: evolution we compared the Wnt/β-catenin signalling targets identified in our study with that of planaria4**5**  Supplementary Data 5
Genes (49): ADAMTS3, ADAMTS9, ADORA2B, ANLN, ANXA7, ARHGEF33, ATP10B, ATP1A1, ATP2B1, ATP2C1, CAMK1, CAMK2D, CTNNB1, DLC1, DNAH8, DYNLT2B, EZR, FBLN1, FGFRL1, FLNB, FREM2, FZD8, GRM2, INSR, LAMB1, LTBP3, MAPK6, MARCHF7, MTUS2, MUSK, MYH3, MYO18A, NRCAM, NRXN3, PLEKHG5, PRKAR2B, RALGPS2, RASGRP3, RERGL, RGMB, SCRIB, SMTN, STK17B, SVIL, SYDE2, TAGAP, THBS1, TIMP1, WDR1

Column: 42003_2019_680_MOESM7_ESM.xlsx-Supplementary_Table_5b-Unnamed_9
Caption: evolution we compared the Wnt/β-catenin signalling targets identified in our study with that of planaria4**5**  Supplementary Data 5
Genes (59): ALDH3A2, ANKFN1, ANO3, ARRDC3, AXIN2, B3GNT4, CA8, CASTOR1, CBR3, CHI3L1, CHST1, CHST11, CYP21A2, DDC, DNASE1, DOCK10, EMP1, ENTPD3, FBXO2, FCHSD2, FIG4, FUT8, FUT9, GAD2, GAL3ST3, GDE1, GLIPR2, GLUL, GRB14, HARS1, HECTD1, HMCN1, HPGDS, IQCK, MARCHF4, MGAT4C, MLPH, MRPS7, MTARC2, MUC6, NGB, NRARP, PDE2A, PDZRN3, PLCD4, RNF130, SH3RF1, SLC12A1, SLC22A13, SLC26A11, SLC26A5, SLC35B4, SLC50A1, SLC7A2, SLC7A9, STEAP2, SYTL5, TMPRSS6, UNC119

Column: 42003_2019_680_MOESM3_ESM.xlsx-Sheet1-Unnamed_2
Caption: by merging the in-house de novo transcriptome assembly and the NCBI RefSeq (Supplementary Fig. **1**)  Supplementary Data 1
Genes (1160): A1CF, A2ML1, AASS, ABCA3, ABCB9, ABHD15, ABR, ACLY, ACP1, ACP2, ACP5, ACSBG2, ACTL8, ADAM10, ADAM9, ADAMTS9, ADAMTSL2, ADCY3, ADCY9, ADGRD1, ADGRL4, ADGRV1, ADORA1, ADORA2B, ADRA1A, AFG2A, AFMID, AGTPBP1, AGTR1, AHI1, AHNAK, AIF1, AK5, AKR1C3, ALDH3A2, ALG8, AMDHD1, ANAPC10, ANK2, ANKLE2, ANKRD12, ANKRD28, ANKRD45, ANKRD6, ANLN, ANO7, AP1S1, APCDD1, APOD, APOH, APPBP2, APRT, AQP3, AQR, ARAP3, ARFGAP1, ARFGEF1, ARG2, ARHGAP5, ARHGAP6, ARHGEF17, ARHGEF28, ARHGEF33, ARHGEF39, ARMC3, ARX, ASAH1, ASAP1, ASCL1, ASCL3, ASIC4, ASIC5, ASNS, ASPG, ASPM, ATF3, ATF7IP, ATG13, ATM, ATP11B, ATP1A1, ATP1B4, ATP2A3, ATP2B1, ATP2C1, ATP7B, ATP9B, ATRX, AXDND1, AXIN2, B3GLCT, B3GNT4, BAAT, BCAT1, BCL10, BCL2L10, BDP1, BICC1, BIRC6, BLOC1S4, BLTP1, BOLL, BORA, BPTF, BRAP, BST1, BUB1B, C1QTNF12, CA8, CACNA1A, CACNA1B, CACNA1C, CACNA1G, CACNA2D4, CAD, CADPS2, CAMK1, CAMK1D, CANT1, CAPN9, CARF, CARHSP1, CASP8, CASR, CASTOR1, CBFB, CBR3, CBS, CCDC154, CCDC171, CCDC191, CCDC40, CCDC88A, CCDC93, CCNF, CCNT2, CDA, CDC25B, CDCP2, CDH23, CDKL5, CDO1, CDT1, CEBPA, CEBPZ, CECR2, CELF2, CELSR1, CENPC, CENPE, CENPF, CEP120, CEP135, CEP162, CEP164, CEP192, CEP290, CEP295, CEP350, CEP83, CEP89, CEPT1, CER1, CERS1, CERS3, CFAP43, CFAP44, CFAP45, CFAP46, CFAP52, CFAP57, CFAP58, CFAP65, CFI, CHAC1, CHAC2, CHD6, CHEK2, CHI3L1, CHRDL2, CHRNA3, CHST11, CHSY1, CIAO2B, CIC, CKAP5, CKS2, CLASRP, CLSPN, CLVS2, CMKLR1, CMKLR2, CMTR1, CNIH4, CNKSR1, CNN3, CNNM2, CNOT6L, CNP, CNRIP1, CNTD1, CNTLN, COL12A1, COL13A1, COL14A1, COLEC11, COPB2, COX6B1, COXFA4, CPB2, CPD, CPEB1, CPM, CPO, CPOX, CR1L, CRACR2A, CREB3L2, CREM, CRIM1, CRTC1, CRYM, CSRP3, CSTB, CTDSPL2, CTNNAL1, CTNNB1, CTNS, CTRC, CTSB, CUBN, CYP17A1, CYP20A1, CYP2R1, CYP46A1, CYP4V2, CYRIA, DAB1, DAGLA, DAND5, DAPK1, DAZAP2, DAZL, DCAF15, DCDC2, DCHS2, DCX, DDC, DDRGK1, DDX27, DDX46, DDX47, DDX60, DECR1, DEGS1, DENND2B, DEPTOR, DERL2, DGCR2, DGKH, DGKI, DHFR, DHH, DHRSX, DHX8, DIDO1, DIRAS2, DKK3, DLAT, DLC1, DLEC1, DLG1, DLGAP5, DLX1, DMBX1, DMRT2, DMRT3, DMTF1, DNAH11, DNAH12, DNAH2, DNAH3, DNAH8, DNAI1, DNAI2, DNAJA4, DNAJB4, DNASE2B, DOCK10, DOCK5, DPH2, DPM1, DPP4, DPYS, DRAM2, DRC1, DRC11, DRC4, DRC7, DRC8, DRD5, DRP2, DSCAML1, DUOX1, DUSP6, DYNC1H1, DYNLT1, DYNLT2B, DYSF, DZIP1, ECM2, EDEM3, EDIL3, EFCAB5, EFHB, EIF4E3, EIF4EBP2, EIF5B, ELAVL4, ELF3, EMC6, EML1, EML4, EMP1, ENGASE, ENO4, ENPP1, ENTPD3, EPB41L5, EPHA5, EPS8, ERG, ERLEC1, ERO1B, ETS1, EVA1A, EXOC7, EZR, F13A1, FAM161A, FAM199X, FAM91A1, FANCI, FAT3, FBLN1, FBXL6, FBXO2, FBXO4, FCHSD1, FCHSD2, FDXR, FGF1, FGF16, FGF8, FGFR2, FGFRL1, FHDC1, FHIT, FHL2, FITM2, FKBP5, FKBP7, FKRP, FLAD1, FLNB, FLOT2, FLVCR1, FN1, FNBP4, FNIP1, FOLH1, FOSL1, FOXA2, FOXC2, FOXJ1, FOXK1, FOXN4, FOXO3, FOXP2, FOXRED2, FREM2, FRMPD2, FRZB, FSCN1, FSTL1, FTSJ3, FUS, FUT8, FUT9, FZD4, FZD5, FZD8, GABPA, GABRR1, GAD2, GAL3ST3, GALE, GALNT1, GAPVD1, GAS2, GAS2L2, GATA3, GCC1, GCC2, GCK, GCLC, GCLM, GCNT4, GDE1, GDF1, GEN1, GFI1B, GFPT2, GGCX, GGH, GIN1, GLDC, GLIPR1, GLIPR2, GLUL, GM2A, GNB5, GNG13, GNL2, GNS, GOLGA2, GPATCH4, GPC4, GPD2, GPR161, GPR19, GPR63, GPX3, GPX5, GRIPAP1, GRM3, GRM4, GRXCR1, GSN, GSS, GSTM3, GSTZ1, GSX2, GTF2H4, GTF3C1, GTPBP2, H1-0, H2AC1, HADH, HAGH, HAL, HDDC3, HDLBP, HEATR1, HEBP2, HECA, HECTD1, HELLS, HERC2, HERPUD1, HEXB, HEXIM1, HGH1, HGSNAT, HHAT, HHEX, HHIPL1, HMCN1, HMCN2, HMMR, HNRNPK, HNRNPUL2, HOOK3, HOXB2, HPCAL4, HPD, HPGD, HPGDS, HPN, HPS3, HPSE, HSP90AB1, HSPA5, HSPA8, HSPE1, HSPG2, HTR2A, HTR4, HUNK, HUS1, HUWE1, HYDIN, HYKK, HYOU1, IBTK, IFI30, IFT22, IGFBP7, IGSF10, IGSF9B, IMMP2L, IMMT, INCENP, INPP5F, INVS, IP6K3, IPPK, IRS4, IRX6, ITGA8, ITGB6, ITIH2, IYD, IZUMO1R, JAZF1, JMJD1C, JPH1, KATNAL2, KCNA3, KCNC4, KCNH7, KCNK9, KCNMA1, KCNQ4, KCP, KCTD16, KDR, KIAA0753, KIAA1958, KIF14, KIF16B, KIF17, KIF20A, KIF21B, KIF23, KIF26B, KIF27, KIF6, KLC3, KLF11, KLK8, KMT5A, KNTC1, KRI1, KRIT1, KRT7, KSR2, KYAT3, LAMA5, LAMB1, LAMC1, LAMTOR2, LAP3, LARGE1, LARP4, LARP7, LBP, LDLR, LEF1, LETM1, LGR5, LIG3, LIG4, LIM2, LIMA1, LIPA, LITAF, LMLN, LMNB1, LMX1B, LONRF3, LPXN, LRFN5, LRP1B, LRP2, LRP4, LRRC23, LRRC45, LRRC58, LRRC71, LRRCC1, LRRFIP2, LRRK2, LSM11, LTBP3, LUC7L, LYSMD4, LZTFL1, MACF1, MAEA, MAF1, MAN1B1, MAP3K9, MAPDA, MAPK15, MAPK7, MARCHF7, MASP1, MATN2, MB21D2, MCF2L, MCFD2, MCHR1, MCL1, MDN1, MEF2A, MEGF6, MEGF8, MEIG1, MEIS2, MEP1A, METTL27, METTL5, MEX3C, MFHAS1, MFSD11, MGAT4C, MICAL3, MIGA1, MITF, MKI67, MKNK1, MLH3, MMD, MME, MMP7, MND1, MNS1, MNT, MORN4, MOS, MPC1, MPC2, MPHOSPH10, MPV17L, MRC1, MRC2, MRPL10, MRPL13, MRPL38, MRPS16, MRPS7, MRTO4, MSH2, MSH5, MSH6, MSI2, MSX1, MTF1, MTUS2, MUSK, MVD, MYC, MYCBP, MYLK3, MYO10, MYO15A, MYO18A, MYO1D, MYO5C, MYO9B, NANOS1, NANP, NAV3, NBEAL1, NCAM1, NCBP1, NCF2, NDUFB7, NEDD9, NEK8, NEK9, NEO1, NEUROD6, NEUROG1, NEUROG2, NFRKB, NGB, NIP7, NIPSNAP1, NIT2, NKX1-2, NKX2-1, NKX2-2, NME7, NMRAL1, NNMT, NOG, NOS1, NOTCH2, NOTO, NOTUM, NOX1, NPC1, NPFFR1, NPHP1, NPR2, NPRL3, NPY1R, NPY2R, NR2C2, NR2F2, NRARP, NRCAM, NRXN3, NSMCE1, NSRP1, NT5C3A, NT5DC3, NT5E, NTRK2, NUDT3, NUDT9, NXNL2, OAT, OBSCN, ODAD3, ODAD4, OPA1, OS9, OSCP1, OSR2, OTOGL, OTOP1, OTP, OVOL2, OVOL3, P2RX1, P2RY11, PAFAH1B2, PAH, PAM16, PANK4, PAQR9, PARD3, PARL, PATL1, PCK1, PCNT, PCSK6, PDE2A, PDE4D, PDRG1, PDZRN3, PEAK1, PEPD, PHACTR3, PHF20L1, PHLDB2, PHPT1, PHRF1, PIBF1, PIGA, PIGL, PIP5KL1, PITPNM2, PJVK, PKD1L1, PKD1L2, PKD2, PKDREJ, PLA2G15, PLBD2, PLCB1, PLCD4, PLEKHG4, PLEKHG5, PLEKHG7, PLEKHH2, PLEKHH3, PLK1, PLOD2, PLPPR5, PLS1, PLSCR3, PMM2, PNO1, PNPLA1, POFUT4, POGLUT1, POLA1, POLR1D, POLR2A, POMGNT1, POMT1, POMT2, POTEJ, PPFIA2, PPIL1, PPIL4, PPP1R10, PPP1R21, PPP1R3C, PPP1R42, PPP1R9A, PPP4R4, PRC1, PREP, PRKAR2B, PRKCH, PRKCQ, PRKD3, PRKDC, PRP4K, PRR5L, PRRC2C, PRSS16, PRSS21, PRSS23, PSIP1, PSMD10, PTCH1, PTCH2, PTPN1, PTPRF, PTPRN2, PTPRO, PUF60, PUS10, PZP, RAB11FIP3, RAB3C, RAB3D, RAB3GAP1, RAB3GAP2, RABGAP1, RABL6, RAD17, RAG1, RALGPS2, RAPH1, RASA1, RASEF, RASGEF1C, RASGRP3, RASL12, RBCK1, RBFOX2, RBM28, RBM39, RBM42, RBMXL3, RBPMS2, RCBTB2, RDH12, RECK, RECQL4, RELCH, RERE, RERGL, RETSAT, REV1, RFX3, RFX4, RGMB, RGS11, RHAG, RHO, RIC1, RNASET2, RNF103, RNF13, RNF185, RNF213, RNF24, RNF31, RNF38, ROCK1, ROMO1, RPE, RPGR, RPGRIP1, RPL27A, RPL29, RPL4, RPS6KB1, RSPH4A, RTF1, RTKN, RUNX2, SAMD15, SAMD3, SAMD4B, SAMHD1, SAR1B, SARDH, SAT2, SAXO1, SBSPON, SCGN, SCN8A, SCPEP1, SCRIB, SDCCAG8, SDK1, SEC16A, SEC61G, SELENBP1, SELENOP, SEMA5A, SEPSECS, SERP1, SETDB1, SFSWAP, SFXN1, SFXN2, SGCG, SGSM3, SH3D19, SH3PXD2B, SHANK2, SHROOM3, SIDT2, SIK2, SLC13A3, SLC16A2, SLC18B1, SLC1A4, SLC20A2, SLC22A13, SLC24A5, SLC25A33, SLC25A42, SLC26A11, SLC27A4, SLC2A2, SLC2A8, SLC30A3, SLC32A1, SLC35B4, SLC35D1, SLC35D3, SLC35F1, SLC36A4, SLC39A14, SLC39A6, SLC43A3, SLC44A2, SLC49A4, SLC52A3, SLC5A3, SLC5A7, SLC5A8, SLC60A1, SLC66A2, SLC6A13, SLC7A2, SLC7A9, SLC8A3, SLC9A7, SLCO4A1, SMC1B, SMC2, SMC3, SMC4, SMG1, SMG6, SMTN, SNAI2, SNAP23, SNRPB, SNX11, SNX17, SOD1, SOHLH2, SOX30, SOX4, SOX5, SPAG1, SPAG8, SPATA6, SPEF1, SPEF2, SPG11, SPINK5, SPOCK1, SPR, SPRY2, SPTAN1, SQSTM1, SRCIN1, SRD5A1, SRRM2, SSU72, STIL, STK11IP, STK17B, STK3, STK40, STN1, STOX1, SUDS3, SUMF1, SUPT6H, SUSD2, SVEP1, SVIL, SYDE2, SYN1, SYT15, SYT4, SYT7, SYTL3, SYTL5, TACC2, TAF1, TAF12, TAGAP, TALDO1, TAOK1, TAT, TATDN1, TBC1D1, TBC1D22A, TBC1D24, TBC1D30, TBCE, TBXAS1, TBXT, TCF4, TCTN1, TEAD1, TECPR1, TEF, TEKT2, TES, TET3, TFF3, TGFBI, THBS1, THOC5, TIMCC, TIMM17A, TIMP1, TIMP4, TJP2, TK1, TKFC, TLCD1, TM7SF3, TMEM106B, TMEM107, TMEM175, TMEM223, TMEM26, TMEM68, TMEM86A, TMF1, TMOD2, TMPRSS2, TMPRSS6, TMTC1, TMTC4, TNC, TNK1, TNPO1, TNS4, TOB1, TOMM7, TOP2B, TP53INP1, TP53RK, TP63, TPP1, TPR, TPT1, TRAF3IP2, TRAF6, TRAM2, TRHDE, TRIB2, TRIM2, TRIM36, TRIM71, TRPM7, TSHR, TSLIG3B, TSPAN5, TSPOAP1, TTC21B, TTC28, TTC3, TTC39C, TTC5, TTF2, TUBA4A, TUBAL3, TUBGCP3, TUT4, TXNDC5, UAP1, UBAC1, UBALD2, UBE2K, UNC119, UNC13C, UNC80, UNC93A, UPB1, UQCC2, URGCP, USP1, USP34, USP37, USP53, UTRN, VCL, VCP, VMO1, VPS11, VPS13A, VPS13D, VPS29, VPS39, VPS50, VSX1, VSX2, VWA3B, VWA7, WASHC4, WDHD1, WDR11, WDR12, WDR19, WDR24, WDR47, WDR53, WDR77, WDR83OS, WDR86, WDR88, WDR90, WHRN, WLS, WNT1, WNT3, WNT5B, WNT8B, WNT9B, XPNPEP2, XPNPEP3, XPR1, YWHAE, ZBED4, ZC3H13, ZC3H14, ZCCHC24, ZCCHC7, ZER1, ZFAND2A, ZFP36L2, ZFYVE26, ZMIZ1, ZMYND8, ZNF593, ZNF681, ZNF689, ZRANB3, ZSWIM3, ZSWIM5

Column: 42003_2019_680_MOESM5_ESM.xlsx-sig_DE_filtered_mod-Unnamed_2
Caption: ectopic tentacle phenotype confirmed an effective functional knockdown of β-catenin mediated Wnt signalling (Fig. **3**)  Supplementary Data 3
Genes (230): ABCA3, ACOT9, ACSBG2, ADAMTS3, ADAMTS9, ADGRD1, ADORA2B, AGPAT2, ALDH3A2, ANLN, ANO3, ANXA7, APCDD1, ARG2, ARHGAP6, ARHGEF33, ARL4A, ARRDC3, ARX, ASCL3, ASNS, ATIC, ATP10B, ATP2C1, ATP5MC2, AXIN2, B3GNT4, BPTF, BST1, CA8, CACNA1G, CAMK1, CAMK2D, CASR, CASTOR1, CBR3, CENPC, CER1, CHST1, CHST11, CMKLR1, COL14A1, CREM, CSRP3, CTNNB1, CTPS2, CTSB, CYP2R1, DAB1, DAND5, DDAH1, DDC, DEPTOR, DLX1, DMRT3, DNAJA4, DNASE1, DPYS, DRAM2, DRC8, DYNLT2B, EMP1, ENPP1, ENTPD3, ERG, EZR, FBLN1, FBXO2, FCHSD2, FGF1, FGF8, FGFR2, FGFRL1, FLNB, FN1, FOXB1, FREM2, FRZB, FUT8, FZD5, FZD8, GABRR1, GAD2, GAL3ST3, GATA3, GDE1, GGA2, GIN1, GLUL, GNS, GPR19, GRB14, GRM2, HAL, HARS1, HECTD1, HHIPL1, HMCN1, HPGDS, HSP90AB1, INCENP, INSR, IQCK, IRX6, ITGB6, IYD, IZUMO1R, KCNQ4, KCTD3, KIAA1958, LAMB1, LEF1, LMX1B, LTBP3, MAF1, MAPK6, MARCHF7, MB21D2, MCHR1, MEIS2, METTL27, MLPH, MRC2, MRPS7, MSH2, MSX1, MTUS2, MUSK, MYO18A, NANOS1, NAPEPLD, NEK8, NGB, NKX2-1, NOG, NOS1, NPR2, NRARP, NRXN3, NSUN2, OSBPL8, OTP, OVOL2, PAQR9, PAXIP1, PCK1, PDZRN3, PIK3AP1, PLA2G15, PLA2G6, PLCD4, PLEKHG5, PLEKHG7, PLEKHH3, PPP1R12B, PPP1R2, PRKAR2B, PTEN, PTPRN2, RALGPS2, RASGRP3, RASL12, RBM4B, RBPMS2, RDH12, RECK, RERGL, RGMB, RHAG, RNASET2, RNF130, RUNX2, SH3RF1, SHANK2, SIDT2, SLC12A1, SLC18B1, SLC22A13, SLC26A11, SLC26A5, SLC35B4, SLC39A14, SLC43A2, SLC50A1, SLC5A8, SLC7A2, SLC7A9, SMTN, SOD1, SOX30, SPR, SRCIN1, STEAP2, STK17B, SVIL, SYDE2, SYTL5, TAGAP, TALDO1, TAT, TBC1D22A, TDO2, TGFBI, THBS1, TIMP1, TIMP4, TLN1, TMEM175, TMEM91, TMPRSS2, TMPRSS6, TNC, TNK1, TNS4, TRERF1, TRHDE, TRPM7, TSTD1, TTLL12, UBE2K, UBN1, UNC119, UNC93A, VSX2, WDR1, WLS, WNT1, WNT3, WNT9B, ZSWIM5
